Paper: PMC12789010 (part 2 of 3)
Gene lists read by software from the paper's tables and supplementary files (Rummagene). Names were converted to human gene symbols, whatever the organism studied; row order is not kept.

Column: 41375_2025_2815_MOESM3_ESM.xlsx-ChIPseq_NK_F_late-Unnamed_15
Genes (1022): AAK1, ABCB1, ABHD12B, ACBD5, ACKR3, ACOT7, ACOXL, ACSL5, ACSM1, ACTR6, ADAMDEC1, ADAMTS6, ADCY9, ADGRF3, ADO, ADORA2B, ADSL, AFDN, AGK, AGO3, AGPAT3, AHCYL2, AHR, AIM2, AIMP1, AKAP14, ALG12, ALKBH3, ALPK1, ALPP, ALS2, AMIGO2, AMN1, AMZ2, ANAPC10, ANKRD17, ANXA6, AP1S3, APBB1IP, APOA1, ARAP1, ARAP2, ARHGAP12, ARHGAP25, ARHGAP31, ARHGEF3, ARHGEF7, ARID1B, ARID5A, ARK2C, ARK2N, ARPC2, ARRDC3, ASB2, ASB8, ASCC1, ASH2L, ATAD2, ATAD2B, ATF7IP, ATM, ATP2C1, ATP6V0D1, ATP6V1G3, AUTS2, AVL9, AZIN2, B3GALNT2, B4GALNT4, BACH2, BATF3, BCAR1, BCAT1, BCL2, BCL2A1, BCL2L14, BCL3, BIRC3, BIVM-ERCC5, BMPR1B, BORCS5, BRD3, BRF2, BRMS1L, BRPF3, BTD, BTN3A3, C11orf91, C1QTNF6, C1orf105, C1orf162, C1orf174, C1orf21, C3orf18, C5orf34, C6orf62, CABLES1, CAMK2G, CAMSAP1, CAPG, CAPN5, CASP8, CASP8AP2, CASZ1, CBFB, CBLB, CBX7, CCDC12, CCDC25, CCDC28B, CCDC97, CCM2, CCN2, CCNL1, CCR1, CCR6, CCR7, CCR9, CD164, CD200R1L, CD226, CD247, CD2AP, CD300A, CD37, CD47, CD69, CD82, CDC42SE2, CDC7, CDCA4, CDIPT, CDK5R1, CELF2, CEP192, CEP57L1, CEP63, CEP70, CHRNA6, CHRNB3, CIB1, CIITA, CISH, CIT, CLCN3, CLIC6, CLINT1, CLIP4, CLN5, CLOCK, CLTC, CMC1, CMIP, CMTM2, CMTM3, CMTM6, CNIH1, CNR2, COA5, COLQ, COP1, COPE, COQ2, COTL1, COX11, COX4I2, COX6A2, COX7A2L, CPNE5, CPNE8, CRB2, CREB3, CREBBP, CREM, CRIM1, CRLF3, CRNN, CRTAM, CRYBG1, CSF1, CSF1R, CSF2, CTAGE1, CTDSP1, CTDSPL2, CTNNA3, CTNND1, CTR9, CTSC, CUBN, CXCR5, CXXC5, CYB5B, CYP4F22, CYSLTR2, DBN1, DBNDD1, DBX1, DDA1, DDHD1, DDR1, DDX18, DENND11, DENND2D, DENND3, DENND4A, DENND4B, DENND5A, DGKD, DGKZ, DGUOK, DHRS9, DHX15, DIAPH3, DIP2A, DMAC1, DMRT1, DMRTA2, DMXL1, DNAH10, DNAJB6, DNAJC12, DNAJC27, DNAJC5B, DOCK5, DPF1, DPH5, DPP4, DPYSL2, DRAM1, DRC3, DRD3, DTHD1, DTNA, DUSP10, DUSP22, DUSP4, DYNC1I2, DYRK1A, DYSF, EAF2, ECD, EEA1, EEF1A1, EFCAB14, EGR3, EHD1, EHF, EIF1B, EMCN, EPB41, EPB41L5, EPHA4, ERAP1, ERCC6, ERGIC1, ESD, ESYT2, ETFA, ETS1, EVL, EXT1, EZH2, F8, FAM107B, FAM133B, FAM167A, FAM81A, FAM9C, FANCF, FASLG, FBXL14, FBXL5, FCER2, FGD2, FGFBP2, FILIP1L, FKBP2, FKBP5, FLOT1, FMO5, FNBP1, FOS, FOXC1, FOXP1, FRMD4A, FRMD4B, FSD1L, FUS, FXR2, FYB1, FZD9, GAGE10, GALC, GALT, GBP2, GFRA4, GGNBP2, GGT5, GINM1, GJA10, GLB1, GLCCI1, GLTP, GNA13, GNAQ, GNG4, GPC5, GPR171, GPR174, GPR34, GPR82, GRAMD1B, GRHL2, GRHPR, GRIP1, GRK6, GRM4, GSE1, GSR, GSTP1, GTF3C4, GYPC, GZMB, GZMK, GZMM, H2AZ2, H2BC18, H3C10, HAUS8, HECTD1, HEG1, HGSNAT, HHEX, HIF1A, HILPDA, HIP1, HIVEP1, HIVEP2, HIVEP3, HLA-DMB, HMGA1, HMGB1, HNRNPK, HOXB1, HPCAL1, HPS3, HPSE, HSD17B11, HSH2D, HSPA9, HTATIP2, HUS1B, ICAM2, IDH3G, IER2, IFIT2, IFIT3, IFNAR2, IFNGR1, IFNGR2, IFNL3, IGFBP7, IGSF6, IKBKB, IKZF1, IL12RB2, IL16, IL17A, IL1A, IL2, IL20RA, IL21R, IL22, IL23R, IL26, IL27RA, IL2RA, IL2RB, IL3, IL31RA, IL33R, IL36R, IL4, ILK, IMMP2L, IMPA2, INAVA, INO80, INPP5B, INPP5D, INPP5F, INPPL1, IPCEF1, IPMK, IQGAP2, IRAG2, IRF2BP2, IRF4, IRS1, ISG20, ISM1, ITGA4, ITGAE, ITGAX, ITGB6, ITGB7, ITIH6, ITPKA, ITPR2, IVNS1ABP, JAGN1, JAK1, JAML, JARID2, JCAD, JMJD7, JUN, KALRN, KBTBD8, KCMF1, KCNH8, KDM4C, KDR, KDSR, KIAA0513, KIAA0586, KIF13B, KIF21A, KIF2A, KLF2, KLF9, KLRD1, KLRG1, KLRK1, KMT2C, KPNA5, KRABD4, KRI1, LAMB4, LAMTOR3, LAT2, LCK, LCP2, LDB2, LDLRAD4, LEFTY1, LIF, LIN54, LIPM, LMO2, LMO7, LPP, LRBA, LRCH3, LRIG1, LRRC1, LRRN3, LSM14A, LSM14B, LTA, LUZP2, LYST, LZTS1, MADD, MAGOHB, MALSU1, MAN1A1, MAN1B1, MAN1C1, MAP1B, MAP1LC3B2, MAP3K20, MAP3K8, MAPKAPK3, MARK2, MBNL1, MBNL3, MBOAT1, MBP, MCUB, ME2, MEF2A, MEX3C, MGAT5, MGRN1, MIA3, MICAL1, MICAL2, MICALL1, MIDEAS, MIDN, MIEN1, MIER1, MIGA1, MKI67, MKRN1, MLLT10, MOG, MPC1, MPP7, MROH1, MRPL1, MRPL14, MRPS11, MRPS23, MRPS24, MSMO1, MT2A, MTDH, MTHFS, MTM1, MTMR2, MTSS1, MYADM, MYB, MYD88, MYO1E, MYOT, N4BP1, N4BP2, N4BP2L2, N4BP3, NABP1, NAIF1, NAP1L1, NAPA, NBAS, NCAM2, NCKAP1, NCOA2, NCOA7, NCR2, NDUFV2, NEBL, NEK10, NEK6, NFATC2, NFIX, NFKBIA, NIBAN3, NID2, NIPAL1, NKX3-1, NMBR, NPM2, NR2C1, NR2F2, NR3C1, NR4A2, NR4A3, NR5A2, NSFL1C, NSMAF, NSMCE2, NSUN3, NT5C2, NT5M, NUB1, NUDT9, NXPE3, OAZ1, OAZ2, OCSTAMP, OLFML2B, OPHN1, OPTN, OR5B21, ORC4, OSBP, OSR1, OTOGL, OTUB1, OXSR1, P2RY8, PABPC1, PACS1, PAG1, PBX3, PCNA, PCNT, PCSK7, PDCD1, PDE4B, PDE4D, PDE7B, PDE8A, PDGFB, PDHA1, PDIA3, PDIK1L, PDK3, PDLIM7, PDXK, PDZK1, PECAM1, PELI2, PELO, PFN1, PGBD4, PGM2, PHF6, PHLDA1, PHYKPL, PIGV, PIK3C2A, PIK3CD, PIK3R1, PIK3R6, PIKFYVE, PIM1, PIP4K2A, PIP5K1C, PLCG2, PLCL2, PLCXD2, PLD3, PLEC, PLEKHA7, PLEKHA8, PLIN2, PLXDC2, PLXNA4, PLXNC1, PMAIP1, PNRC1, POLQ, POLR1C, POLR2B, POLR3B, PPCDC, PPP1R12B, PPP1R16B, PPP1R2C, PPP1R3B, PPP2R5A, PPP2R5C, PPP4R3A, PRCC, PRCP, PRDM1, PRDM15, PREP, PREX1, PRKAB1, PRKAR2A, PRKCH, PRKX, PRMT2IP, PRPSAP2, PRR12, PRR5L, PRRC2B, PRSS16, PRSS2, PRUNE2, PSD4, PSMB1, PSMB2, PSMG4, PSTPIP1, PTEN, PTGER1, PTGER4, PTGR3, PTK2, PTMA, PTPN1, PTPN12, PTPN6, PTPRC, PUM2, PURB, PVRIG, PXMP4, PXYLP1, QTMAN, RAB37, RAB3GAP1, RAD51B, RAG1, RANBP6, RAP1B, RAP1GAP2, RASA2, RASGRP1, RASSF5, RBBP8, RBCK1, RBL1, RBM25, RBM26, RBM34, RBM7, RBPJ, RCSD1, RDM1, REL, RERE, REV3L, RFFL, RFX2, RFX3, RGS3, RGS9, RHOH, RIC1, RIGI, RIN3, RIOK2, RLF, RLIM, RMC1, RMDN2, RMDN3, RMI2, RNF125, RNF138, RNF144A, RNF157, RNF168, RNF19B, RNF213, RNLS, RORA, RPA1, RPAIN, RPL24, RPL37, RPL39L, RPN1, RPRD1B, RPS11, RPS6KA5, RPS6KC1, RRAS2, RREB1, RRM1, RSF1, RSL24D1, RSU1, RUMY1, RUMY2, RUNX1, RUNX3, RYBP, SACK1A, SACK1D, SACM1L, SACS, SAMD3, SAMD4A, SAMHD1, SAMSN1, SAR1A, SARAF, SARNP, SASH1, SASH3, SATB1, SCAF8, SCGB1A1, SDR39U1, SEH1L, SELL, SEM1, SEMA3A, SENP3, SEPTIN6, SERF2, SERTAD2, SESN1, SETBP1, SEZ6, SFI1, SGK1, SGSM3, SH2B3, SH2D1A, SH3GLB1, SIAH2, SIPA1L1, SKA2, SLC15A4, SLC25A47, SLC29A4, SLC35B3, SLC35D4, SLC35G3, SLC37A1, SLC38A1, SLC39A10, SLC4A8, SLC5A9, SLC71A1, SLC75A1, SLCO3A1, SMAD3, SMARCA2, SMDT1, SMG6, SMLR1, SMURF2, SMYD2, SMYD3, SND1, SNN, SNPH, SNRPA1, SNX3, SNX9, SOCS1, SORCS1, SORCS2, SORL1, SOS1, SOST, SP100, SP110, SP140, SP140L, SPACA9, SPART, SPATA13, SPATA21, SPATA31H1, SPATA32, SPC25, SPG11, SPINK2, SPOCD1, SPP2, SPPL3, SPRY1, SPRY2, SPTBN1, SPTSSB, SREBF1, SRGN, SS18, SSBP2, SSH2, ST3GAL2, ST6GAL1, ST8SIA4, ST8SIA6, STAMBPL1, STAT1, STAT4, STAT5A, STAT6, STIM2, STK17B, STK24, STK26, STOM, STPG4, STRIP1, STRN, STX16, STYK1, SUCO, SUGP2, SUPT4H1, SUSD1, SUSD2, SYDE2, SYPL1, SYTL2, SZRD1, TAGAP, TAPBP, TAPBPL, TARP, TAS2R50, TASOR2, TBC1D1, TBPL1, TBX21, TBXAS1, TCEANC, TCF7, TENT4B, TESPA1, TEX13D, TEX48, TGFBR1, TGFBR3, TGIF1, THBS1, TIAM1, TIFA, TIMD4, TIPARP, TLE3, TLE4, TMCC2, TMEFF2, TMEM131L, TMEM165, TMEM179B, TMEM184C, TMEM200A, TMEM230, TMEM243, TMEM74, TMSB4X, TNFAIP8, TNFRSF10A, TNFRSF10C, TNFRSF1B, TNFSF14, TNFSF15, TNFSF8, TNIK, TNRC6B, TOM1, TOX2, TRABD2A, TRAF1, TRAF5, TRAFD1, TRAK2, TRANK1, TRAP1, TRAT1, TRDMT1, TRIB1, TRIB2, TRIM11, TRIM14, TRIM22, TRIM33, TRIM34, TRIM44, TRIP12, TSHZ1, TSPAN16, TTC28, TTC29, TTC39C, TTC8, TVP23B, TVP23C, TXLNB, U2AF2, UBA7, UBASH3B, UBE2G1, UBE2Q2, UBR2, UBR4, UBR7, UGP2, UHRF1, UPF2, UPK3A, UQCRC2, USE1, USP1, USP25, UTRN, VDAC2, VDR, VIPR2, VNN2, VWA8, VXN, WDR81, WEE1, WNT10A, WNT4, WWOX, XCL2, XCR1, XPO6, XRN1, XYLT1, YES1, YIPF5, YPEL1, YWHAQ, ZAP70, ZBP1, ZBTB14, ZBTB18, ZBTB20, ZBTB44, ZCCHC24, ZCCHC7, ZFHX3, ZFP36L1, ZFP36L2, ZFP64, ZHX1, ZKSCAN4, ZMAT3, ZMAT4, ZMIZ2, ZMYND11, ZMYND15, ZNF250, ZNF276, ZNF343, ZNF485, ZNF527, ZNF547, ZNF594, ZNF608, ZNF609, ZNF629, ZNF639, ZNF683, ZNF80, ZNF83, ZNF831, ZNF850, ZNF852, ZPBP, ZSCAN2, ZSCAN31, ZSWIM1

Column: 41375_2025_2815_MOESM3_ESM.xlsx-ATACseq_NK_IL2_D6_vs_CD56Dim-Unnamed_12
Genes (2108): AAK1, ABCA4, ABCB1, ABCE1, ABCG2, ABHD1, ABHD12, ABHD17A, ABHD2, ABL1, ABLIM1, ABR, ACACB, ACAD9, ACBD3, ACCS, ACKR3, ACOT7, ACOT9, ACOXL, ACSBG2, ACSL5, ACSS1, ACSS2, ACTL9, ACTN4, ACYP1, ACYP2, ADAM8, ADAMTS1, ADAP1, ADAR, ADCY7, ADCY9, ADGRA2, ADGRG1, ADGRG3, ADGRG6, ADK, ADO, ADRB1, ADRB2, AFAP1, AFAP1L2, AFF1, AFF4, AGA, AGBL4, AGK, AGL, AGPAT4, AGPAT5, AGRN, AHCYL2, AHNAK, AK2, AK3, AKAP19, AKAP7, AKAP9, AKNA, AKT2, ALAS1, ALDH1A2, ALOX5AP, AMBN, AMMECR1, AMPD2, AMPD3, AMPH, AMZ1, AMZ2, ANGPTL6, ANK1, ANK2, ANK3, ANKH, ANKMY1, ANKRD11, ANKRD28, ANKRD35, ANKRD36B, ANKRD42, ANKRD44, ANKRD50, ANKRD9, ANLN, ANP32A, ANTXR2, ANXA11, ANXA6, AOAH, AP1M1, AP1S1, AP5S1, APBA2, APBA3, APBB3, APC, APLF, APMAP, APOBEC3D, APOBEC3H, APOBEC4, APOL6, AQP3, ARAP1, AREG, ARFGEF1, ARG1, ARHGAP1, ARHGAP10, ARHGAP11A, ARHGAP15, ARHGAP17, ARHGAP18, ARHGAP26, ARHGAP31, ARHGAP32, ARHGAP33, ARHGAP45, ARHGAP9, ARHGDIB, ARHGEF11, ARHGEF12, ARHGEF39, ARHGEF6, ARID1A, ARID1B, ARID3A, ARID3B, ARID5B, ARK2N, ARL13B, ARL14EP, ARL4A, ARL8B, ARMC2, ARMC3, ARMC6, ARMCX5-GPRASP2, ARMCX6, ARPC1B, ARPC2, ARSB, ARSG, ASAP2, ASB2, ASB4, ASCC3, ASCL2, ASMTL, ASPSCR1, ASTE1, ATAD5, ATF3, ATF7IP, ATG14, ATG5, ATG9B, ATOX1, ATP10D, ATP2C1, ATP5PB, ATP6V0A4, ATP6V1E2, ATP6V1G2, ATP6V1H, ATP8A1, ATP9A, ATR, ATRNL1, ATXN1, ATXN7, ATXN7L1, ATXN7L3B, AURKAIP1, AURKB, AUTS2, AVPR2, AXIN1, AZI2, AZIN1, B3GNT2, B3GNT5, B4GALNT3, B4GALNT4, B4GALT5, BACE2, BACH1, BACH2, BAHCC1, BAIAP2, BANP, BATF3, BBLN, BBS10, BBX, BCAR3, BCAS3, BCAT1, BCKDK, BCL2, BCL2L1, BCL6, BCL9L, BCOR, BCR, BDP1, BICDL1, BIN1, BIRC2, BIRC5, BLOC1S6, BORCS5, BPNT2, BRAF, BRD1, BRD7, BRF1, BRSK1, BRSK2, BSN, BTAF1, BTRC, BUB1, C10orf105, C16orf54, C16orf86, C17orf107, C17orf67, C19orf67, C1QTNF7, C1orf105, C1orf141, C1orf21, C1orf52, C21orf58, C3orf62, C6orf52, C6orf89, C8B, C8orf33, CAB39, CABP1, CACHD1, CACNA1A, CACNA1C, CACNA1D, CACNA2D2, CAMK2D, CAMKK1, CAMSAP2, CAND2, CAPN13, CARM1, CASD1, CASP10, CASP8, CC2D2A, CCDC12, CCDC138, CCDC148, CCDC167, CCDC171, CCDC188, CCDC39, CCDC57, CCDC6, CCDC85C, CCDC88C, CCDC9, CCDC97, CCER1, CCL4, CCL4L2, CCL5, CCNC, CCNF, CCNG1, CCNJL, CCPG1, CCR1, CCR2, CCR3, CCR6, CCSER2, CD180, CD1A, CD2, CD226, CD247, CD276, CD28, CD300A, CD38, CD47, CD7, CD70, CD72, CD79A, CD82, CD8A, CD9, CD96, CD99L2, CDC27, CDC42BPG, CDC42EP2, CDC42EP3, CDC42SE1, CDC42SE2, CDC7, CDC73, CDCA5, CDCA7, CDH13, CDIN1, CDK10, CDK15, CDK17, CDK6, CDKL3, CDKL4, CDON, CDT1, CDYL, CDYL2, CEMIP2, CEP112, CEP128, CEP15, CEP170, CEP78, CERK, CFAP20DC, CFAP221, CFAP299, CFAP91, CFAP92, CFAP97, CFAP97D2, CFL1, CFLAR, CFP, CHD2, CHLSN, CHMP2B, CHPT1, CHRM3, CHRNE, CHST12, CIAO3, CIBAR1, CIDEB, CILK1, CIMAP2, CIMAP3, CIP2A, CISD2, CIT, CLASP2, CLCC1, CLCN3, CLCN4, CLDN12, CLDN34, CLGN, CLMP, CLN8, CMC1, CMC4, CMIP, CMTM7, CNIH3, CNIH4, CNN2, CNNM4, CNOT2, CNOT6L, CNR2, CNTLN, CNTNAP5, COA1, COG3, COG6, COL13A1, COL23A1, COMMD1, COMMD10, COMMD4, COPG1, COPRS, COPS5, COPZ1, COQ2, CORO7, CPEB3, CPLANE1, CPNE5, CPQ, CRCP, CREBBP, CREM, CRH, CRIP1, CRIP2, CRNN, CRTC1, CRTC3, CRY1, CRYGN, CRYGS, CSMD2, CSNK1D, CSNK1G2, CSNK1G3, CST7, CTAGE1, CTDP1, CTDSP2, CTDSPL, CTH, CTPS1, CTPS2, CTSD, CTSO, CTTN, CUBN, CXCL2, CXCL3, CXCR2, CXCR4, CXCR5, CXCR6, CXXC4, CXXC5, CXorf38, CXorf58, CYB561, CYBB, CYFIP2, CYP2F1, CYP2U1, CYP51A1, CYRIB, CYSRT1, CYTH1, CYTIP, DAAM1, DAB1, DAB2, DAGLA, DAPK2, DAPP1, DBF4, DBF4B, DCAF17, DCBLD1, DCPS, DDHD2, DDIT4, DDR1, DDX18, DDX23, DECR1, DEGS2, DEMA1, DENND10, DENND11, DENND1A, DENND3, DENND4B, DENND6A, DEPTOR, DGKQ, DGKZ, DHRS1, DHRS12, DHRSX, DHX34, DIP2A, DIP2B, DIP2C, DISP3, DKKL1, DLD, DLG5, DLGAP4, DLL3, DMAC1, DMAC2, DMRT1, DMTN, DMXL2, DNA2, DNAAF9, DNAH12, DNAH5, DNAI2, DNAJB1, DNAJB12, DNAJB2, DNAJC17, DNAJC19, DNAJC21, DNAJC5, DNAJC5B, DNM1, DNM1L, DNMT3A, DNTTIP2, DOCK10, DOCK7, DPF3, DPH6, DPP4, DPP8, DPP9, DPYD, DRAXIN, DRC8, DTHD1, DUS2, DUS4L, DUSP1, DUSP10, DUSP4, DUSP8, DYNC1I1, DYNLT5, E2F2, E2F5, E2F8, EDAR, EDEM1, EEF2, EFCC1, EFNA5, EHBP1L1, EHD1, EID2, EID2B, EIF2AK2, EIF3B, EIF3G, EIF3K, EIF4EBP3, ELF2, ELF4, ELK3, ELL, ELL2, ELMO1, ELOVL6, EMB, EMCN, EML4, EMP1, ENC1, ENDOD1, ENO2, ENOSF1, ENPP3, ENPP6, ENTR1, EPB41L5, EPG5, EPHX4, EPS15L1, ERAP1, ERC1, ERCC1, ERGIC1, ERI1, ERICH1, ERICH6, ERMAP, ERVH48-1, ESM1, ESPL1, ESR1, ETFB, ETV5, EVA1C, EVI2B, EXOC4, EXOSC7, EXPH5, EXT1, EZH1, F3, FA2H, FABP3, FAF1, FAM111B, FAM117A, FAM133B, FAM13A, FAM169A, FAM184A, FAM187B, FAM193A, FAM199X, FAM50B, FAM86B2, FANCC, FANCF, FANK1, FAR2, FAT4, FBL, FBLN2, FBXL12, FBXL20, FBXO11, FBXO32, FBXO4, FBXW5, FBXW8, FCHSD2, FDXR, FERRY3, FFAR2, FGD3, FGF9, FGFBP2, FGGY, FGR, FHAD1, FHIT, FILIP1L, FKBP11, FKBP7, FLNA, FLNB, FLYWCH1, FMNL2, FNDC3B, FNIP1, FNIP2, FOS, FOSL2, FOXC2, FOXO1, FOXP1, FOXP4, FRMD3, FRMD4B, FRRS1L, FRS2, FUT7, FYB1, FYN, GABBR2, GABRG2, GADD45B, GADL1, GALC, GALK2, GALNT1, GALNT2, GARIN3, GARNL3, GAS7, GATAD2A, GBE1, GCA, GCHFR, GCLM, GCNT2, GCSAM, GDAP2, GDPGP1, GFI1, GFI1B, GFOD1, GFPT2, GFRA2, GIMAP2, GLB1, GLB1L2, GLIPR1, GLRX, GMDS, GMNC, GMPPA, GNAQ, GNAS, GNAT1, GNG2, GNPDA1, GNPTAB, GOLGA5, GOLGA7, GOLIM4, GOLM1, GORASP2, GPAM, GPANK1, GPATCH2, GPCPD1, GPHRA, GPR132, GPR137, GPR146, GPR151, GPR174, GPR18, GPR183, GPR35, GPR68, GPRASP1, GPRIN1, GPRIN3, GRAMD1B, GRAMD2B, GRAP2, GRB2, GREM2, GRSF1, GSDMD, GTF2IRD2B, GTF3C1, GTF3C6, GTSF1L, GUSB, GYG1, GZMB, GZMM, H1-10, H1-5, H2AC4, H2BC12, H2BC14, H2BC18, H2BC6, H2BC7, H2BC9, H3C13, H3C2, H3C8, H4C9, HACE1, HAPSTR1, HCCS, HDAC4, HDAC9, HDDC2, HEATR5B, HECA, HELZ, HEMK1, HENMT1, HERC3, HERC6, HEY2, HFE, HHAT, HINT3, HIP1, HIPK1, HIPK2, HIVEP1, HIVEP2, HIVEP3, HJV, HK2, HLA-B, HLA-DQA1, HMGN2, HMGN3, HMGXB4, HMHB1, HMMR, HNRNPL, HNRNPUL1, HOMER1, HPCAL1, HRH2, HS1BP3, HS6ST1, HSD17B6, HSP90AA1, HSPA1A, HSPA1B, HSPA9, HTR4, HTRA2, HTT, HYDIN, IBTK, ICOS, IDS, IER3, IFI44, IFIH1, IFIT5, IFNA6, IFNAR2, IFNG, IFNGR1, IFT54, IFT57, IFT74, IFTAP, IGF1R, IGF2BP3, IGSF22, IKBKG, IKZF1, IKZF2, IKZF3, IL10RA, IL12A, IL12RB1, IL16, IL17F, IL1R1, IL1R2, IL1RAP, IL21R, IL23R, IL33R, IL37, ILDR2, ILRUN, INHBA, INPP1, INPP4A, INPP5A, INPP5B, INSC, INTS5, INTS6, INTS7, IP6K2, IPCEF1, IQGAP1, IQGAP2, IQSEC1, IQSEC2, IRAK2, IRF2BPL, IRGQ, ISCA1, ISG20, ITGAE, ITGB1, ITGB2, ITGBL1, ITK, ITM2C, ITPK1, ITPR1, ITPR3, ITPRIP, JADE2, JAK1, JAK3, JAKMIP2, JARID2, JMJD1C, JMJD6, KALRN, KANK4, KAT2B, KAT6B, KBTBD3, KCNA10, KCNA2, KCNA3, KCNAB2, KCNC3, KCNJ5, KCNK13, KCNN1, KCTD10, KDM2B, KDM3A, KDM6B, KIAA0319L, KIAA0513, KIAA2013, KICS2, KIF11, KIF15, KIF21A, KIF2A, KIF2C, KIR2DS4, KLF13, KLF15, KLF16, KLF2, KLF3, KLF7, KLF9, KLHDC1, KLHDC4, KLHL2, KLHL22, KLHL32, KLHL35, KLHL36, KLHL6, KLRC1, KLRD1, KLRG2, KLRK1, KMT2C, KNCN, KPNA5, KPNB1, KRABD3, KREMEN1, KRI1, KRT2, KRT74, KYAT3, L3MBTL4, LAMB4, LAMC1, LAPTM4B, LAPTM5, LASP1, LAX1, LAYN, LBH, LBHD2, LCLAT1, LDB1, LDB2, LDHC, LDLRAP1, LEKR1, LEPROTL1, LETM2, LEUTX, LFNG, LGALS3, LGMN, LGR4, LGR6, LGSN, LHPP, LHX9, LIAT1, LIG4, LIMD1, LIME1, LIMK1, LIN7C, LINS1, LIPA, LIPC, LITAF, LMBRD1, LMNA, LMNB1, LONP2, LOXHD1, LOXL4, LPAR3, LPCAT1, LPP, LRBA, LRCH1, LRCH3, LRFN3, LRIG1, LRP2, LRRC28, LRRC49, LRRC70, LRRC8C, LRRC8D, LRRFIP1, LRRN3, LSG1, LSM14A, LSM14B, LSM4, LSM7, LUZP1, LY75, LYAR, LYN, LYPD5, LZTS2, MACF1, MACIR, MAD1L1, MAEA, MAFB, MAGED1, MAJIN, MALT1, MAN1C1, MAP2K2, MAP2K3, MAP2K5, MAP2K7, MAP3K15, MAP3K7, MAP7, MAPK8IP1, MAPKAPK2, MAPKAPK3, MAPRE2, MARCHF3, MARK3, MAST3, MAST4, MAT2B, MATK, MB21D2, MBD2, MBD3, MBLAC2, MBNL1, MBP, MCCC2, MCF2L2, MCM9, MCOLN1, MCRIP1, MCRS1, MCTP1, MCTP2, MCUR1, MDFIC, MDM2, ME3, MECP2, MECR, MED13L, MED16, MED29, MED9, MEMO1, METRNL, METTL22, METTL25B, MEX3C, MFAP3, MFN1, MFSD6, MGAT4A, MIA3, MICAL1, MICAL2, MICAL3, MIDEAS, MIDN, MINK1, MISFA, MISO1, MKI67, MKNK1, MLLT3, MLST8, MMP20, MMP9, MMRN1, MOB1B, MOB3A, MOB4, MORN3, MOSPD2, MPP7, MPRIP, MRGBP, MROH6, MRPL10, MRPL14, MRPL45, MRPL54, MRPS31, MS4A1, MS4A13, MSANTD4, MSH5, MSI2, MSN, MTA3, MTCH2, MTHFD1, MTIF3, MTMR3, MTPAP, MTUS1, MUC4, MUCL1, MUSK, MVD, MX1, MX2, MXD3, MYC, MYH9, MYL2, MYL4, MYO16, MYO18B, MYO1F, MYO5A, MYO9B, MYPOP, MYRIP, N4BP1, N4BP2L1, NABP1, NADK2, NANOS2, NAP1L4, NAP1L5, NARS1, NAT9, NCALD, NCAPD3, NCAPH2, NCK1, NCOA1, NCOA2, NCOA4, NCOA7, NCOR2, NCR3LG1, NDFIP2, NDUFA3, NDUFAF7, NDUFB2, NDUFB4, NDUFS7, NDUFV2, NEK1, NEK10, NEK6, NEK7, NELFCD, NEMP2, NET1, NEURL3, NFAT5, NFATC1, NFATC2, NFATC3, NFE2L2, NFE2L3, NFILZ, NFIX, NFKB1, NFU1, NHERF2, NHLRC1, NHLRC3, NHSL2, NIBAN1, NINJ1, NIT1, NIT2, NMRAL1, NMUR1, NOB1, NOD1, NOG, NOMO3, NOP14, NOP53, NOS3, NPC1, NPEPPS, NPLOC4, NPY, NR1D1, NR2C2, NR4A2, NR4A3, NRDE2, NREP, NRG2, NRIP1, NRN1, NRP1, NRXN1, NSFL1C, NSMAF, NSMCE1, NSMF, NSUN5, NT5DC1, NT5E, NT5M, NTMT1, NTPCR, NTRK2, NUAK2, NUCB1, NUGGC, NUMBL, NUP107, NUP133, NUP210, NUP214, NUS1, NXPE3, NXPH4, OASL, OCSTAMP, ODF2L, OGDH, OGFRL1, OLFM4, OR1D5, OR2V2, OR2W3, OR9A2, ORMDL1, OSBPL1A, OSBPL2, OSBPL3, OSBPL5, OSBPL7, OSER1, OSTF1, OTUD4, OTULINL, OXR1, OXSM, P2RX1, P2RX4, P2RY1, P2RY13, P3H2, PABPC4, PACRGL, PACS1, PACS2, PAFAH1B1, PAFAH2, PAIP1, PALLD, PAM, PAPOLB, PAQR7, PARD3, PARP10, PARP15, PBRM1, PBX4, PCGF5, PCMTD1, PCNX3, PDE4B, PDE4D, PDE7A, PDGFRB, PDHX, PDIK1L, PDLIM5, PDPK1, PDPR, PDSS1, PDZD4, PDZD8, PECAM1, PELI2, PEX14, PEX2, PEX6, PGK1, PHF11, PHF19, PHF21A, PHF23, PHLDB2, PHOSPHO2, PHYH, PHYHD1, PI4KA, PI4KB, PIAS1, PIEZO1, PIEZO2, PIGL, PIGX, PIK3AP1, PIK3CB, PIK3CD, PIK3R1, PIK3R4, PIK3R5, PILRA, PIP4K2A, PIP5K1B, PIP5K1C, PISD, PITPNM1, PITPNM2, PIWIL2, PKDREJ, PKIG, PKM, PKP3, PLA2G4C, PLA2G5, PLA2G6, PLAAT2, PLAC8, PLAGL1, PLAUR, PLB1, PLCG2, PLCXD1, PLCXD2, PLEC, PLEK, PLEKHA2, PLEKHF1, PLEKHG3, PLEKHH3, PLEKHO1, PLIN2, PLIN3, PLK1, PLSCR2, PLXDC1, PLXDC2, PLXNA4, PLXND1, PMAIP1, PNN, PNPLA8, POC1B, POFUT2, POGLUT3, POLA2, POLM, POLR1A, POLR2E, POLR2J, POLR3B, POMGNT2, PON2, POU2F2, POU5F1, PPA2, PPDPF, PPFIBP1, PPIF, PPIG, PPIL2, PPM1B, PPM1F, PPM1K, PPM1M, PPOX, PPP1R12A, PPP1R15A, PPP1R16B, PPP2R2B, PPP2R2D, PPP2R5C, PPP3CA, PPP6R2, PRCD, PRDM2, PRELID2, PRELID3B, PREX1, PRF1, PRKACB, PRKAR1A, PRKAR2A, PRKCD, PRKCE, PRKCG, PRKCH, PRMT2, PRMT9, PROB1, PROC, PRPS1, PRPS2, PRR14L, PRR5, PRR7, PRRC2B, PRUNE2, PRXL2B, PRXL2C, PSMA1, PSMA6, PSMB7, PTAFR, PTBP1, PTBP2, PTGDR, PTGER1, PTGER2, PTGIS, PTK2, PTK2B, PTPN2, PTPN6, PTPRC, PTPRE, PTPRK, PTPRM, PTRHD1, PVR, PWWP2B, PWWP3A, PXDC1, PXN, PXYLP1, PYGL, PYROXD2, QKI, QPCT, QTGAL, QTMAN, RAB11A, RAB11FIP1, RAB1B, RAB22A, RAB27A, RAB27B, RAB28, RAB2A, RAB37, RAB43, RAB5IF, RAB8B, RABAC1, RABGEF1, RABGGTA, RAD17, RAD18, RAD51B, RAD54L, RAD9A, RADIL, RALGAPA1, RALGDS, RALGPS1, RANBP1, RANBP3, RANBP6, RAP1GAP2, RAPGEF1, RAPGEF5, RARA, RARG, RASA2, RASGEF1A, RASGEF1B, RASGRP2, RASL11A, RASSF5, RBL2, RBM17, RBM33, RBM38, RBPJ, RCAN3, RCC1, RCL1, RCN1, RDM1, REC8, RECQL4, REEP2, REEP4, REEP5, RELB, REPS1, RFFL, RFTN1, RFX2, RFX7, RGL4, RGMA, RGMB, RGS1, RGS12, RGS17, RGS2, RGS3, RGS5, RGS6, RHOBTB3, RHOH, RIBC2, RIC8B, RIN1, RIN3, RIPK2, RIPOR2, RLIG1, RNASET2, RNF111, RNF126, RNF13, RNF166, RNF19A, RNF207, RNF212, RNF213, RNF216, RNF32, ROBO3, ROMO1, ROPN1B, RP1, RPF1, RPL13A, RPN1, RPS10, RPS6KB1, RPS6KC1, RPTOR, RRAGD, RRAS2, RRBP1, RREB1, RRM2, RRP1, RRP12, RSAD2, RTCB, RTL3, RTP5, RUBCN, RUFY3, RUNDC3B, RUNX1, RWDD3, S100A6, S100Z, S1PR5, SAE1, SAFB2, SAMD1, SAMD10, SAMD3, SAMHD1, SAMSN1, SAP30BP, SARS2, SASH3, SATB1, SBF1, SBK1, SBSPON, SCAF11, SCAMP1, SCAMP4, SCARB1, SCARB2, SCGB1C2, SCLT1, SCML4, SCN4A, SCN4B, SCPEP1, SCUBE2, SDC4, SDCBP, SDCCAG8, SDE2, SDF4, SEC11C, SEC14L1, SEC23A, SEC24C, SECISBP2L, SEL1L, SELPLG, SEMA4C, SEMA4D, SENP2, SEPTIN6, SERBP1, SERINC3, SERPINB2, SERTAD2, SETBP1, SETD2, SETDB2, SEZ6, SFRP2, SFRP5, SFXN1, SGCE, SGK1, SGK3, SH2D1A, SH2D2A, SH2D6, SH3BGRL, SH3BP2, SH3GL1, SH3KBP1, SH3PXD2A, SH3PXD2B, SHLD2, SHMT2, SIAH1, SIAH2, SIK3, SINHCAF, SIPA1, SIRT6, SKI, SLA, SLAMF6, SLAMF7, SLC12A2, SLC12A6, SLC12A7, SLC12A8, SLC13A3, SLC15A4, SLC16A10, SLC16A7, SLC17A5, SLC17A9, SLC1A2, SLC1A5, SLC22A23, SLC23A2, SLC24A2, SLC25A46, SLC27A1, SLC2A13, SLC2A2, SLC2A3, SLC2A9, SLC35D4, SLC35F2, SLC37A1, SLC37A2, SLC38A1, SLC39A10, SLC39A11, SLC39A8, SLC3A2, SLC43A2, SLC4A4, SLC52A1, SLC5A9, SLC67A1, SLC6A4, SLC6A6, SLC7A11, SLC7A5, SLC8A1, SLC9A4, SLCO3A1, SLFN11, SLFN12L, SMAD6, SMAD7, SMARCA2, SMARCA4, SMARCB1, SMARCD3, SMG1, SMG9, SMIM3, SMNDC1, SMOC1, SMPD4, SMU1, SMUG1, SNAP47, SND1, SNRPN, SNTB1, SNX8, SOCS3, SORBS1, SORCS1, SORCS2, SORL1, SP8, SPAG4, SPARCL1, SPATA12, SPATA13, SPEF2, SPEN, SPIDR, SPINK4, SPIRE2, SPNS3, SPOCK2, SPON2, SPOP, SPTBN1, SPTBN4, SPTLC3, SQOR, SREBF2, SRGN, SRI, SRPK2, SRSF11, SSBP3, SSBP4, SSX2IP, ST18, ST3GAL1, ST3GAL2, ST3GAL5, ST6GAL1, ST8SIA1, ST8SIA6, STAG2, STAM, STAMBP, STARD4, STAT6, STAU2, STIM1, STK10, STK17A, STK17B, STK32B, STK39, STMN1, STON2, STRAP, STX2, STX3, STYK1, SUGP2, SUN5, SUPV3L1, SUSD4, SUZ12, SVIL, SYAP1, SYNE1, SYNE2, SYNGR3, SYNJ2, SYNJ2BP-COX16, SYTL2, SYTL3, TAB2, TACC1, TADA2A, TAF15, TAF4, TAF6L, TAFA3, TAMALIN, TANC1, TANGO6, TAS1R2, TAX1BP3, TBC1D10A, TBC1D30, TBC1D32, TBC1D5, TBC1D8, TBCK, TBL1X, TBX20, TBX21, TBXAS1, TC2N, TCEA2, TCEAL3, TCF19, TCF7, TCFL5, TCP11L2, TCTN1, TDRD3, TEAD1, TEC, TENT4B, TENT5A, TESPA1, TET2, TET3, TEX30, TEX44, TFDP1, TFEB, TFEC, TG, TGDS, TGFBR1, TGFBR2, TGFBR3, TGFBRAP1, TGIF1, THEMIS2, THOC3, THSD4, TIAM1, TIAM2, TICAM2, TIFA, TIGIT, TIPE1, TK1, TK2, TLE1, TLE3, TLE4, TLR5, TLR6, TM7SF2, TMCC2, TMCC3, TMCO4, TMED7, TMEM106B, TMEM114, TMEM117, TMEM131, TMEM131L, TMEM135, TMEM141, TMEM158, TMEM161B, TMEM165, TMEM17, TMEM184B, TMEM201, TMEM230, TMEM243, TMEM25, TMEM255A, TMEM270, TMEM39A, TMEM64, TMEM67, TMEM91, TMPRSS13, TMSB4X, TMUB1, TMX3, TNF, TNFAIP3, TNFAIP8, TNFRSF1B, TNFRSF4, TNFRSF8, TNFRSF9, TNFSF10, TNFSF11, TNFSF14, TNFSF4, TNFSF8, TNIP1, TNRC18, TNRC6B, TNS4, TOGARAM2, TOP2A, TOP6BL, TOPAZ1, TOX2, TPCN1, TPCN2, TPD52, TPGS2, TPK1, TPP2, TPRG1, TPX2, TRAF2, TRAFD1, TRAPPC10, TRAPPC11, TRAPPC2, TRAPPC2L, TRERF1, TRIM2, TRIO, TRIOBP, TRIR, TRNAU1AP, TRPC3, TRPS1, TSC22D3, TSEN15, TSHZ1, TSNAX, TSPAN16, TSPAN17, TSPAN5, TSPYL1, TSPYL2, TSPYL4, TTC21B, TTC28, TTC38, TTC39C, TTC7A, TTLL1, TTYH3, TUBG2, TUBGCP2, TUBGCP3, TWF1, TXK, TXNRD1, TYMS, TYRO3, UBAC1, UBAC2, UBAP1, UBASH3B, UBC, UBE2A, UBE2E1, UBE2E2, UBE2E3, UBE2J1, UBE2N, UBE2Z, UBE4A, UBE4B, UBP1, UBQLN2, UBR4, UCHL5, UCK2, UCKL1, UCN2, UCP1, UCP2, UFL1, UFM1, UFSP2, UGGT2, UGP2, UHRF1, UMODL1, UNC13D, UNC5B, UPF3B, UPK2, UPK3A, UPP1, UPRT, UQCC2, UQCRQ, UROS, USP20, USP22, USP25, USP36, USP39, UST, UTP6, UTRN, UXS1, VAC14, VAMP3, VAV3, VEZF1, VIT, VPS13B, VPS13C, VPS13D, VPS16, VPS50, VSIG10L, VSIG4, VWA3B, VWA8, VWDE, VXN, WASF1, WASF3, WDR1, WDR18, WDR26, WDR54, WHRN, WIPI1, WNT10A, WNT7A, WT1, WWC3, WWOX, XAF1, XCL1, XCL2, XCR1, XPO1, XPO6, XYLT1, YAE1, YAF2, YBX1, YIPF7, YPEL4, YPEL5, YTHDC1, YTHDC2, YWHAH, YY1, ZAP70, ZAR1L, ZBED4, ZBP1, ZBTB10, ZBTB16, ZBTB17, ZBTB20, ZBTB38, ZBTB4, ZC3H12D, ZC3H18, ZDHHC14, ZDHHC24, ZEB2, ZFAND2A, ZFAND6, ZFHX3, ZFP36, ZFP37, ZFPM1, ZFYVE28, ZHX2, ZMAT4, ZMIZ2, ZNF157, ZNF16, ZNF175, ZNF180, ZNF197, ZNF217, ZNF221, ZNF224, ZNF225, ZNF226, ZNF227, ZNF229, ZNF230, ZNF235, ZNF236, ZNF248, ZNF254, ZNF268, ZNF276, ZNF284, ZNF285, ZNF287, ZNF292, ZNF317, ZNF331, ZNF451, ZNF468, ZNF471, ZNF473, ZNF541, ZNF548, ZNF57, ZNF597, ZNF613, ZNF622, ZNF624, ZNF644, ZNF654, ZNF655, ZNF675, ZNF677, ZNF680, ZNF681, ZNF687, ZNF691, ZNF692, ZNF695, ZNF704, ZNF714, ZNF724, ZNF727, ZNF736, ZNF750, ZNF783, ZNF784, ZNF79, ZNF821, ZNF827, ZNF831, ZNF878, ZNHIT6, ZNRF3, ZP3, ZRANB3, ZSCAN1, ZSCAN10, ZSCAN20, ZSCAN25, ZSCAN30, ZYG11B, ZYX

Column: 41375_2025_2815_MOESM3_ESM.xlsx-RIME-Unnamed_13
Genes (709): A1BG, A2M, ABL2, ACAA2, ACIN1, ACLY, ACP1, ACTA2, ACTB, ACTBL2, ACTC1, ACTN4, ACTR2, ACTR3, ADAR, ADD1, ADD3, AFM, AGPAT1, AGT, AHCTF1, AHCY, AHNAK, AHSG, AIP, AJUBA, AKAP8, AKNA, AKR1C1, ALB, ALDH18A1, ALDOA, ALYREF, AMBP, ANXA1, ANXA2, ANXA6, AP2A1, APCS, API5, APOA1, APOA2, APOA4, APOB, APOC3, APOE, APOH, ARCN1, ARFGAP2, ARHGAP25, ARHGAP30, ARHGAP45, ARHGAP9, ARHGEF1, ARHGEF6, ARID1A, ARID3B, ARPC1B, ARPC2, ARPC4, ARPC5, ARPC5L, ASXL1, ATAD2, ATAD3A, ATP13A4, ATP1A1, ATP2A1, ATP2A2, ATP5F1A, ATP5F1B, ATXN2L, AZGP1, BCLAF1, BMS1, BRSK1, BRSK2, C1QTNF9B, C1R, C1S, C2, C3, C4A, C4B, C4BPA, C5, C7, C8A, C8B, C9, CA1, CACNA1B, CALML5, CAPG, CAPN1, CAPZA1, CAPZA2, CBFB, CBX3, CBX5, CCAR1, CCAR2, CCDC43, CCDC88B, CCT2, CCT3, CCT5, CCT6A, CCT8, CD247, CD2BP2, CDC37, CDC5L, CDV3, CFB, CFH, CFI, CFL1, CHCHD3, CHD4, CHERP, CHTF8, CHTOP, CIC, CIRBP, CLIC1, CLTA, CLTB, CLTC, CLU, CMYA5, COL7A1, COPA, COPB1, CORO1A, CP, CPN2, CPSF1, CPSF2, CPSF6, CPSF7, CSE1L, CSK, CSTF2, CTBP2, CTRB1, CYRIA, DAB1, DBN1, DBNL, DCTN1, DDX17, DDX19A, DDX21, DDX23, DDX24, DDX39A, DDX39B, DDX3X, DDX46, DDX47, DDX5, DEF6, DHX15, DHX38, DHX9, DIAPH1, DNAJB1, DNAJC8, DNAJC9, DNMT1, DOCK10, DOK2, DPYSL2, DYNC1H1, DYNC1I2, EBNA1BP2, EDC4, EDEM3, EDF1, EEF1A1, EEF1D, EEF1G, EEF2, EFHD2, EFTUD2, EHD1, EIF3D, EIF3I, EIF4A1, EIF4A3, EIF4H, ELAVL1, ELF1, EML4, ENO1, ENO2, EOMES, EPRS1, ESYT1, ESYT2, ETV3, EVL, EWSR1, EZR, F2, FARSA, FASN, FAU, FBL, FBRS, FBXO8, FCER1G, FCGR3A, FCN3, FEN1, FGB, FGG, FIP1L1, FJX1, FLII, FLNA, FLOT1, FLOT2, FMNL1, FOXK1, FTSJ3, FUBP1, FUBP3, FUS, FYTTD1, G6PD, GANAB, GAPDH, GATAD2A, GC, GMFG, GNAI2, GNL2, GPATCH8, GPR137, GRAP2, GSE1, GSN, GSTP1, GTSE1, GUCY2F, H1-1, H1-10, H1-2, H1-3, H1-5, H2AC1, H2AC17, H2AC8, H2AX, H2AZ2, H2BC1, H2BC11, H2BC3, H3C11, H4C9, HBA2, HBB, HCFC1, HCLS1, HINT1, HLA-A, HLA-C, HMCN1, HMG20A, HMGB1, HMGB2, HMGN1, HMGN3, HMGN4, HNRNPA0, HNRNPA1, HNRNPA2B1, HNRNPA3, HNRNPAB, HNRNPC, HNRNPCL1, HNRNPD, HNRNPF, HNRNPH1, HNRNPH3, HNRNPK, HNRNPL, HNRNPM, HNRNPR, HNRNPU, HNRNPUL1, HNRNPUL2, HP, HP1BP3, HPX, HRG, HSD11B1, HSP90AA1, HSP90AB1, HSPA2, HSPA5, HSPA8, HSPA9, HSPD1, HTATSF1, IFI16, IK, IKZF1, IKZF3, IL16, ILF2, ILF3, ILKAP, IMMT, IQGAP1, IRF2BPL, IRF4, ITGB2, ITIH1, ITIH2, ITIH4, JPT1, JUNB, JUND, KHDRBS1, KHSRP, KIFC1, KLKB1, KMT2A, KNG1, KRT1, KRT10, KRT2, KRT5, KRT6B, KRT9, KTN1, LASP1, LBR, LCK, LCP1, LDHA, LHX4, LMNA, LMNB1, LMNB2, LRCH4, LRRC28, LRRFIP1, LSP1, LUC7L, LUC7L2, LUM, MACROH2A1, MAK16, MAP4, MAPRE1, MAPRE2, MATR3, MBD2, MCM2, MCM3, MCM4, MCM5, MCM6, MCM7, MDC1, MICALL1, MIDEAS, MINK1, MKI67, MPHOSPH10, MRPL14, MSH6, MSN, MTA2, MTDH, MTHFD1, MUC5AC, MVP, MYH11, MYH9, MYL12A, MYL6, MYL6B, MYO18A, MYO1F, MYO1G, NAP1L1, NASP, NCAPH, NCOR1, NCOR2, NEDD8, NEFH, NELFA, NFATC2, NFKB2, NHERF1, NLK, NONO, NOP2, NOP53, NOP56, NOP58, NPM1, NUCLEOLIN, NUMA1, NUP107, NUP153, NUP155, NXF1, OLFM4, OPTN, OR4K2, ORM1, ORM2, OSTF1, OTOG, PABPC1, PABPN1, PAK2, PARP1, PARP3, PCBP1, PCMT1, PDCD5, PDCL, PDIA3, PDLIM2, PDS5A, PFDN1, PFN1, PGK1, PHF3, PHGDH, PIN1, PKM, PLEC, PLEK, PLG, PNN, POLDIP3, POLR2A, POLR2B, PON1, PPIA, PPP1R12A, PPP1R18, PPP1R8, PPP6R1, PRDM1, PRDX2, PRKDC, PROS1, PRP4K, PRPF19, PRPF3, PRPF38A, PRPF6, PRPF8, PRRC2A, PSMA1, PSPC1, PTBP1, PUS1, PXN, RAB8A, RAB8B, RAC2, RAD21, RALY, RAN, RASAL3, RBBP4, RBBP7, RBM10, RBM14, RBM15, RBM3, RBM33, RBM34, RBM39, RBM4, RBM8A, RBMX, RBP4, RCC1, RCC2, RDX, RNF113A, RNF2, RNF213, RNF40, RNPS1, RPA1, RPA2, RPA3, RPL10A, RPL11, RPL12, RPL13, RPL14, RPL18, RPL19, RPL21, RPL22, RPL23A, RPL24, RPL26, RPL27A, RPL28, RPL29, RPL3, RPL31, RPL32, RPL34, RPL35, RPL38, RPL4, RPL6, RPL7, RPL7A, RPL8, RPN1, RPS10, RPS11, RPS14, RPS16, RPS17, RPS18, RPS19BP1, RPS2, RPS20, RPS23, RPS28, RPS3, RPS3A, RPS7, RPS8, RPSA, RSBN1L, RSL1D1, RTCB, RUNX3, RUVBL1, RUVBL2, SAMHD1, SARNP, SART1, SCAMP3, SCIN, SEC16A, SELENOP, SEPTIN6, SEPTIN7, SEPTIN9, SERBP1, SERINC1, SERPINA1, SERPINA3, SERPINA4, SERPINA6, SERPINC1, SERPIND1, SERPINF2, SERPING1, SF1, SF3A1, SF3A3, SF3B1, SF3B2, SF3B3, SFPQ, SH3BGRL3, SH3KBP1, SIN3B, SIPA1, SLTM, SMARCC1, SMARCC2, SMARCD1, SMARCE1, SMC1A, SMC3, SND1, SNRNP200, SNRPA, SNRPD3, SNW1, SON, SP100, SP3, SPATA31D1, SPCS2, SPTAN1, SPTBN1, SPTY2D1, SRRM2, SRRT, SRSF1, SRSF10, SRSF11, SRSF2, SRSF3, SRSF5, SRSF6, SRSF7, SSB, SSRP1, STAT4, STK10, STK4, STMN1, SUB1, SUMO2, SUN2, SUPT16H, SUPT5H, SUPT6H, SYCP2L, SYNE1, SYNGAP1, TACC1, TAF15, TAGLN2, TAP1, TARDBP, TBC1D10C, TBCA, TBL1X, TBL1XR1, TCF20, TCOF1, TCP1, TES, TF, THRAP3, TLE3, TLN1, TMEM109, TMOD3, TMPO, TNFSF9, TOMM34, TOR1AIP1, TPM3, TPM4, TPR, TPRKB, TPX2, TRA2A, TRA2B, TRIM28, TSLIG3B, TTPA, TTR, TUBA1A, TUBA4A, TUBB, TUBB4A, TUBB4B, TXLNA, TXNDC17, U2SURP, UBA1, UBB, UBC, UBR5, UBTF, UNC13D, USH2A, USP5, UTRN, VASP, VIM, VIRMA, VPS26A, VTN, WAPL, WARS1, WASF2, WDHD1, WDR1, WDR36, WDR43, WTAP, XRCC1, XRCC5, XRCC6, XRN2, YBX1, YBX3, YLPM1, YWHAB, YWHAH, YWHAZ, ZAP70, ZC3H11A, ZC3H14, ZC3H4, ZC3HAV1, ZC3HC1, ZFTA, ZNF483, ZNF706, ZYX
